Gene lists read by software from the paper's tables and supplementary files (Rummagene). Names were converted to human gene symbols, whatever the organism studied; row order is not kept.

Genes (7): SP3, SP2, SP6, SP7, SP4, SP1, SP5
Column: BMRI2014-736259.pdf-5-Unnamed_0

Paper: PMC4121997
